Source: Rummagene, which extracts columns of genes from supplementary tables. Genes are given as human symbols even where the study used another organism, and not in the table's order.

Genes (43): A1BG A2M AFM AHSG AMBP ANG ANGPTL6 APCS APOA4 APOD ATXN1 BANF1 C1QA C1QB C1QC C1R C1RL C1S C2 C3 C4BPA C4BPB C5 C6 C7 C8A C8B C8G C9 CFH CFHR1 CFHR3 CFI CP CPN1 CPN2 ECM1 F12 F13B F2 FBLN1 FGA FGB
Column: JEX2-3-e167.nxml-TABLE_1-Symbol

Genes (34): FGG FN1 GC GPX3 H2BC12 HABP2 HPX HRG ITIH1 ITIH2 KNG1 LPA LRG1 LYZ MASP1 NGEF PGLYRP2 PLG PON1 PRG4 PROS1 PZP RBP4 RELN RNASE4 SERPINA3 SERPINA4 SERPINA7 SERPINC1 SERPIND1 SERPINF2 SVEP1 TTR VTN
Column: JEX2-3-e167.nxml-TABLE_1-Symbol_1

Genes (236): ABCB6 ABCC1 ABCC4 ABCC5 ACTB ACTBL2 ACTC1 ACTR1A ACTR2 ACVR1 ADAM17 ADH5 AGO2 AHCY AHNAK AHSP AK1 AKAP19 ALOX12 ALPL AMPD2 ANK1 ANPEP ANXA1 ANXA11 ANXA2 ANXA4 ANXA6 AP1B1 AP1G1 AP1M1 AP2M1 APRT AQP1 ARF6 ARHGAP1 ARHGAP17 ARHGAP18 ARPC2 ARPC5 ATIC ATP11B ATP1A1 ATP1B3 ATP5F1A ATP5F1B ATP6AP1 ATP6V0A2 ATP6V1A ATP6V1B2 ATP6V1E1 ATP6V1G1 ATP6V1H ATP7A BAG2 BAIAP2 BCAM BLMH BLVRA BLVRB BROX BTK CA1 CA2 CALR CAND1 CANX CAPN5 CCL5 CCRL2 CCT5 CCT7 CD109 CD2 CD2AP CD3E CD44 CD46 CD47 CD48 CD5 CD55 CD58 CD6 CD69 CD81 CD82 CD84 CD9 CDC37 CDC42 CFL1 CHMP2A CHMP2B CHMP4A CHMP4B CHMP5 CIB1 CLC CLEC1B CLEC4M CLIC1 CLIC2 CLIC4 CLINT1 CMIP CNDP2 CNNM2 CNNM4 CNP COL6A3 CORO1B COTL1 CPNE1 CRIP1 CRIP2 CRKL CRYZL1 CS CSK CTSA CYBRD1 CYC1 CYCS CYRIB DAAM1 DBI DBNL DCD DDAH2 DDT DERA DNAJA2 DNAJA4 DNAJB1 DNAJB4 DNAJC5 DNAJC7 DNM1 DOCK10 DPP4 DPYSL2 DYNLL2 ECE1 EFR3A EHD1 EIF5A ELOC EMCN EMILIN1 ENDOD1 ENO1 ENO2 ENPEP EPB41 ERBIN ESD EZR F2R FABP4 FABP5 FAM151A FAM234B FAS FBN1 FCGR2A FCGRT FDPS FHL1 FIS1 FKBP1A FLII FLOT2 FYB1 GABARAPL2 GAPDH GCA GDI1 GDI2 GGT1 GLIPR2 GMPR GNA13 GNAI1 GNAI2 GNAI3 GNB1 GNG10 GNG11 GNG2 GNG5 GNG7 GOLGA7 GPI GPRC5C GPX1 GPX4 GRK6 GSR GSTM5 GSTO1 GSTP1 GTPBP2 GYPC HBB HBD HEBP2 HPRT1 HPSE HSD17B4 HSP90AB1 HSP90B1 HSPA2 HSPA4 HSPA6 HSPA8 HSPD1 HSPE1 ICAM1 ICAM3 IDH1 IGSF8 IPO5 IQGAP1 IQGAP2 IST1 ITGA4 ITGA6 ITGAL ITGAM ITGB1 ITGB2 KALRN KATNAL2 KEL KIF2A
Column: JEX2-3-e167.nxml-TABLE_2-Symbol

Genes (235): KIF5B KLC1 KPNB1 KRAS LAMP2 LAMTOR1 LAMTOR5 LAP3 LASP1 LCN1 LCN2 LCP1 LGALS3 LHFPL2 LMBRD2 LNPEP LRRC8D LRSAM1 LSM4 MARCHF8 MARCKSL1 MBP MDH1 MDH2 MFGE8 MGLL MINK1 MME MPP1 MSN MVP MYO1G NAP1L4 NAPG NCKAP1 NCKAP1L NECTIN2 NHERF1 NHERF2 NPEPPS NPTN NRAS NRGN NSF NT5E NUTF2 OLFM4 OXSR1 P2RY12 PACSIN2 PAICS PARK7 PDCD6 PDCD6IP PDE5A PDIA6 PDLIM1 PEA15 PEBP1 PFKP PGAM1 PGD PGK1 PGRMC1 PI4K2A PIP PIP4K2A PKM PLS3 PLSCR1 PLXNA4 PLXNB2 PLXNB3 PNP PODXL PPBP PPIA PPIB PPIF PPM1A PPP1R21 PRDX5 PRKACA PRKACB PRPS1 PSMB1 PSMB10 PSMB3 PSME1 PSTPIP2 PTGES3 PTGS1 PTMA PTP4A2 PTPN23 PTPRA RAB11B RAB14 RAB21 RAB2A RAB2B RAB35 RAB7A RAB8A RAB8B RABEP1 RAC1 RAC2 RALB RAN RAP1A RAP1B RAP2B RAP2C RASGRP2 RDX REEP5 RFFL RFTN1 RGS18 RHAG RHOA RHOF ROCK2 S100A10 S100A11 S100A7 S100A9 SCAMP2 SDCBP SEC24C SELL SELP SEMA7A SEPTIN11 SEPTIN6 SERINC3 SERPINB9 SKP1 SLC11A2 SLC12A4 SLC12A6 SLC12A7 SLC16A1 SLC16A7 SLC1A4 SLC1A5 SLC22A16 SLC25A3 SLC25A5 SLC29A1 SLC2A1 SLC3A2 SLC40A1 SLC43A1 SLC43A3 SLC44A2 SLC4A1 SLC7A1 SLC7A5 SNTB1 SNX12 SNX3 SOD1 SOD2 SRGN ST13 STAM STAM2 STAT5A STEAP3 STIM1 STIP1 STK10 STK24 STK26 STX12 STX16 STX4 STX6 STX8 SUSD3 SYNGR2 SYTL4 TALDO1 TBXAS1 TCP1 TESC TFRC TGFBRAP1 TKT TM4SF4 TM9SF2 TMEM9B TNIK TPM3 TPM4 TRPC6 TSG101 TSPAN14 TSPAN32 TSPAN4 TWF2 TXN TXNL1 UBA7 UBASH3B UBC UBE2L3 UBE2V1 UMAD1 USP8 VAMP3 VAMP5 VAMP7 VAMP8 VNN1 VPS11 VPS28 VPS35 VPS37B VPS4A VPS4B VPS8 VTA1 VTI1B WARS1 WASF2 WASF3 WBP2 WDSUB1 XPO1 YKT6 YWHAE ZDHHC2
Column: JEX2-3-e167.nxml-TABLE_2-Symbol_1

Genes (63): A2M ACTR1A ADIPOQ AHCY AHNAK ALDH16A1 ANGPTL3 ANPEP AP2M1 APOL1 ARHGDIA ATP1B3 ATP6V1B2 ATP6V1G1 BAIAP2 BANF1 C1QTNF3 C4BPA C4BPB CALHM5 CCT2 CCT5 CD46 CD48 CD5L CD69 CHMP4B CHMP5 CLIC2 CLIC4 CLINT1 COLEC10 COLEC11 CRIP2 CRKL CRYZL1 CTTN DBI DERA DNM2 DPP4 ELOC EMCN ENPP4 EPS8 ERN1 EXTL2 FCGBP FCN1 FCN2 FCN3 FKBP1A FMNL1 FTH1 GNG7 GPRC5C GPX4 H4C1 HSP90B1 IDH1 INPP5A IQGAP1 ITGA5
Column: JEX2-3-e167.nxml-TABLE_3-Symbol

Genes (77): JCHAIN KALRN KCTD12 LAMP2 LAMTOR5 LAP3 LCN2 LECT2 LGALS3BP MASP2 MGLL MME MVP MYH1 MYH2 MYH4 MYH7 MYH7B MYO1C MYO1G NHERF2 NPTN NRAS NT5E OLFM4 OSTF1 PAICS PANX1 PEBP1 PIGR PLXNB2 PODXL PRKCD PRKCQ PSMA2 PSMA3 PSMA4 PSMA6 PSMA7 PSMB1 PSMB3 PSMB8 PTP4A2 PZP RAB2A RAP2C RELN RHOF RP2 RRAS S100A10 S100A12 SERINC3 SERPINB1 SLC22A16 SLC7A5 SOD2 SPPL2A ST8SIA4 STAM2 STAT3 STAT5A STX6 SVEP1 TCP1 TGFB1I1 TMOD3 TPD52L2 TPP2 TSPAN2 TTN UBA7 UMAD1 USP8 VAMP7 VPS37B WASF3
Column: JEX2-3-e167.nxml-TABLE_3-Symbol_1

Genes (36): A1BG ABCB9 AFM AMBP ANXA3 ANXA4 ANXA5 APCS APOA4 BTD C2 C8G CETP CFD CFH CFHR1 CLEC3B COL6A1 CP CPN1 CRNN CRP DMTN ECM1 EFEMP1 EPB41L3 F10 F13B F9 FBLN1 FBLN2 FBLN5 FGA FGB FGG FN1
Column: JEX2-3-e167.nxml-TABLE_4-Symbol

Genes (35): GC GPLD1 GPX3 HPX HRNR HSPG2 ITLN1 ITLN2 KNG1 KRT13 LAMTOR4 LPA LRG1 LRRC4 MFAP4 MGP MST1 ORM1 PCOLCE PGLYRP2 PIP PLG RARRES2 SAA1 SAA2 SERPINA1 SERPINA4 SERPINA6 SERPINA7 SERPINC1 SERPINF1 SERPINF2 SLC43A1 TIMD4 TTR
Column: JEX2-3-e167.nxml-TABLE_4-Symbol_1

Genes (15): ANXA7 CPN2 FTL LRG1 PDIA3 PKLR PPBP RAN SPTA1 SPTB TPP2 TSPAN2 TUBB1 TXN UGP2
Column: JEX2-3-e167-s004.docx-0-DEPs_upregulated_in_PC; JEX2-3-e167-s004.docx-0-DEPs_upregulated_in_PC_1

Genes (39): ACTN4 ANXA6 APOF ATP1B3 DPP4 EHD1 F13A1 FLOT1 FLOT2 GNAQ GPX3 H1-4 HLA-DRB1 ICAM2 MBL2 MPIG6B NHERF1 NT5E PCLO PGLYRP2 PSMA1 PSMA4 PSMA5 PSMB1 PSMB2 PSMB3 PSMB5 PSMB8 RAB14 RAB7A RAB8A RAP2A RHOC S100A6 SAA4 SLC2A3 SPN VAMP8 VASP
Column: JEX2-3-e167-s004.docx-0-DEPs_downregulated_in_PC

Genes (8): AMY1A CRTAC1 FHAD1 GRN H1-4 PKM PLA2G2A UGP2
Column: JEX2-3-e167-s006.docx-0-DEPs_upregulated_in_PC; JEX2-3-e167-s006.docx-0-DEPs_upregulated_in_PC_1

Genes (20): APOA2 COLEC10 EXTL3 IGF2 ITGA2B ITGA6 LECT2 MGP PPBP PSMA6 PTTG1IP RARRES2 RNASE1 SLC2A1 SLC4A1 STOM TCF20 THBS4 TPM4 TPPP3
Column: JEX2-3-e167-s006.docx-0-DEPs_downregulated_in_PC

Paper: PMC11263976
